Paper: PMC11364544
Source: Rummagene, which extracts columns of genes from supplementary tables. Genes are given as human symbols even where the study used another organism, and not in the table's order.

Column: 41598_2024_70893_MOESM2_ESM.xlsx-Sheet_1-Supplementary_Table_1_Differentially_expressed_genes_in_GSE33000
Genes (362): CRH, VGF, MLPH, SLC16A9, SNAP91, TAC1, BCL6, RTN1, SH3GL2, UBE2V2, ENC1, RGS7, VWC2, FGF13, USP9Y, BEX5, STMN2, HILPDA, MSX1, LILRB3, S100A12, EPB41L3, CRYM, MS4A14, S100A9, CRABP1, CNN2, PAK3, GNG3, FRMPD4, STAT4, COL8A2, IL18R1, TBX15, DEFB1, CFB, B3GALT2, TIMP1, C1QB, FREM3, MCEMP1, FNDC9, RIT2, C7, ANGPTL4, MYT1L, RHBDF2, PPBP, MCHR2, SMIM43, CLEC17A, CALB1, C4B, GPR158, CNKSR2, ANGPT2, SCIN, GYPC, RBP4, GBP2, STYK1, DLX1, KRT5, NLK, CHST3, KDM5D, TXNIP, FGL2, B4GALT6, JPT1, SPON2, GABRA1, NELL1, CARTPT, HSD11B2, PCP4L1, CDKN1A, SV2B, YWHAH, SYT1, C11orf87, ATP6V1A, PLPPR4, CIRBP, PALLD, ELMOD1, C1R, FPR1, C3orf80, TNFRSF1A, SLC22A2, PYGL, OGN, NMS, IL18, SYTL4, LAMP5, KHDRBS2, GNG2, RGS1, DDN, PCP4, GUCY1B1, ATP8A2, NEFL, MS4A6A, MID1IP1, ADM, CKMT1B, DIRAS2, IL1R2, SCG5, IFITM3, PCDH8, BEX1, RPS4Y1, NELL2, KCNK1, DDX3Y, ENSA, LRRC32, RAB20, MAL2, DDIT4L, NCALD, C1orf162, CHI3L1, ROBO2, SCG3, SLC39A12, ADCYAP1, PTGDS, IL4R, TMPRSS5, VIM, CLEC2B, VSNL1, KCNC2, GPRASP1, PRELP, SERPINA5, PAK1, NSG2, MSR1, SLC4A10, FGF12, SOWAHB, ZIC1, VIP, VCAM1, PCK1, PRMT8, IER3, NRXN3, NEGR1, MAP2K1, MT1A, CHGB, CAMK4, ANXA2, CXCL1, ARHGAP20, TUBB2A, FCGBP, KCNIP4, NRN1, IFITM2, PF4, TLR2, TMSB4Y, DMXL2, GPR4, FAM20A, MT1E, CD44, ACTR3B, SCG2, HSPB3, TMEM176A, PDLIM1, EGR3, HMGCS1, ERICH3, KLF15, GRIK2, ADTRP, CRHBP, CD163, HPRT1, MT1H, TNFRSF10D, TBC1D9, KCNV1, SLN, SLCO4A1, GEM, LDB2, LCP1, GJA4, MS4A4A, CPVL, MS4A7, CREG2, IFI30, C1QL3, FBLN7, GAD2, C1QA, TOMM20, FAM234B, APOLD1, FKBP5, EGR2, SCN3B, ALOX5AP, NETO2, CFHR1, GADD45B, ARPP19, SST, SLC14A1, COL8A1, FRMPD2, PVALB, NMU, NFKBIA, LRP10, ITPKB, ZFP36L1, CA10, OLFM3, SELL, DSP, RAB13, LILRA2, GAP43, C4A, CFH, LRATD1, GJA1, PLIN2, UCHL1, AQP1, A4GALT, PLA1A, LRRTM1, FMOD, MRC1, ADH1B, FAM107A, GAD1, LAT2, ATOH8, SLC32A1, S100A8, PRDM6, CORT, IFITM1, NSG1, MT1M, EGR1, NRSN1, RBFOX1, SERPINA3, PPEF1, SERTM1, LYZ, CD14, C1S, C3AR1, RIIAD1, CP, EPCIP, VSIG4, MT2A, CDH13, FCGR2A, LMO3, NFE2, TNFRSF10B, PLK2, S100A4, TNFRSF11B, ATCAY, KIFAP3, SRGN, F13A1, AEBP1, RGS4, SLC16A12, SLC10A4, RNASE2, TMEFF1, HLA-DRA, BAG3, CDA, TGIF1, C2orf80, TUBB6, CDK5R2, ATP6V1B2, IL6, SERPINI1, GLRB, ALX3, CDH8, EMP3, SLC6A20, APOD, FCER1G, ATRNL1, TAFA1, C1QC, MOAP1, KCNJ3, NEK2, TRIP10, BDNF, GABRG2, CCKBR, CD93, SNCA, DCLK1, HSPA1A, CIDEA, CEBPD, FOXC1, CCL2, NAP1L5, SVOP, TYROBP, ATL1, LYRM9, EMP1, MLLT11, S100A10, ACTN2, YBX3, CES1, GOT1, MT1X, NEUROD6, FBXO16, ITGA5, NUPR1, RBM3, GABRA5, SLC60A1, VNN2, S100A11, DDIT4, TAC3, MIA, IGF1, CAP2, DYNC1I1, CLIC1, MAFF, CBLN4, DUSP4, CFI, SLC52A3

Column: 41598_2024_70893_MOESM2_ESM.xlsx-Sheet_1-Supplementary_Table_2_Differentially_expressed_genes_in_GSE122063
Genes (505): PNCK, SYT16, SLC51B, MET, CHN1, OR2L13, FRMPD2, SOCS3, CAMK1G, PRR29, GALNT17, ANLN, HSPB3, PIK3R5, CLEC18B, MLIP, CHRM1, SVOP, SYCE1, DNAH2, TSACC, TARBP1, HOXC12, SERPINH1, ANKRD7, GPR179, OR52E8, PNOC, KRT79, PNMA8B, CTXN3, TASP1, SYT13, DUSP2, REEP1, SH2D5, NCALD, MYBPH, SEMA3D, ASB2, CHAF1B, ABCC12, PVALB, TUBA3C, ZWILCH, PCSK2, ARK2C, C4B, NSG1, RASAL3, B4GALT6, TAAR5, SMIM43, SAP25, RPH3A, HSD17B1, LRRC73, DLGAP2, PRPH2, DEPP1, GDA, NRIP3, RNASE2, DOC2A, CLSTN3, CHGA, RGS1, NECAB1, STAR, RASL11B, HAPLN1, PTPN3, MS4A4A, HTR3B, NELL2, SLC1A6, FGF9, SAMSN1, GABRB2, PKP3, TYRP1, LIPC, ERAP2, TUBB3, C1QB, ANGPT2, IGLL5, NUDT18, PCSK1, CAMK4, VSNL1, DLEC1, DYNC1I1, CCK, PCP4L1, ZCCHC13, CDK5, SFN, SLC17A6, LRRC38, MEIS3, NRXN3, CFD, MIA, NXPH2, C11orf87, PLA1A, PRMT8, LAMP5, KRT222, WDR54, SDR16C5, FAM131A, HS6ST2, SLC7A2, C1QC, KCNS1, PEX6, MCHR1, GNG3, GLIPR1, SLC10A4, RHOJ, CCL2, CLEC2L, NPTXR, STAB1, S100A4, RGS7, GPR141, PGAM2, LTF, CYP4X1, SH3GL2, MAGEL2, NAP1L2, SST, AKAIN1, FAM167B, VSIG4, SYNGR3, SLC4A10, KCNA3, NEFM, SLC27A2, NEUROD1, KRT5, BEX1, RNF175, GAS7, SNAP25, FOXJ1, ARHGAP20, SNX31, CDH8, BEX2, MS4A6A, CADPS, DGAT2, GOLT1A, SDIM1, PNMA5, SYT5, ARPP21, ZBBX, NUDT11, PTH2R, HS6ST3, GABRA1, CD200, PNMA2, LILRB1, CHRM4, ANKRD34A, SRGN, PNP, MYO10, OLFM4, MLLT11, ADCYAP1, PPM1E, SOSTDC1, PHYHIP, CBLN2, BSCL2, PIRT, S100A8, UCHL1, GABRD, STAT4, IL17RB, ELAVL4, PTPRO, RDH12, BTBD8, MYT1L, SLC30A3, GABRE, ROPN1, MCHR2, FCER1A, PRRT1, BACE2, FCGR2C, KCNIP4, TCL1B, SLC47A2, SLC6A17, CACNG1, VASP, CLBA1, KCNF1, HPRT1, STXBP1, CARD6, SEZ6L2, CA10, HTR2A, MDH1, NAT16, CAMKK2, CP, CRH, HIGD1B, RBM3, NPTX2, MARCHF11, YBX3, AQP1, RTP1, RBP4, CREG2, TLR2, S100A9, C6orf118, HLA-DRB5, PLEKHH1, NUPR1, GABRA4, SPP1, SPMIP2, SCG2, GREM2, PPM1J, CACNG3, CAMKK1, BAG3, FNDC11, H2AC15, ENO2, SMTN, CARTPT, DACH2, BDNF, NXPH1, RHOV, NEUROD6, PRKX, PPP6R1, LIN7B, BFSP1, NLRP2, SUN3, RTN1, ACOT4, KCNC2, LYRM9, ZFP36, DGKI, DYDC2, CBLN4, TGFB2, CHRNB2, PRAMEF8, CHI3L1, SHD, KCNE4, GLS2, DOCK3, GNG2, EGR2, RPA4, SERPINA3, SYP, HSPA1B, SPON2, DLX6, PCK1, KDM5D, CNTNAP2, CRYAB, DDIT4L, VIP, SPRYD7, PDLIM4, HLA-DQA1, SLC32A1, GPRASP2, PPP1R14C, NEFL, CPLX1, NOS2, NAP1L5, ANGPT1, CHI3L2, FGF12, PRAMEF12, ACOT7, ICA1, CHRM3, GAD1, INA, TAFA1, MAFF, TMEM132D, WNT10B, ZBED6, TMEM114, ARHGDIG, NPFF, C1QL3, C5AR1, FCGBP, SLC7A4, KHDRBS2, ALKBH6, SPINK2, MAL2, RAB27B, S100A12, ZNF215, GEM, HSPA1A, LYVE1, ACP7, AKAP5, SYT4, CCT6B, NMNAT2, CEP41, OR11A1, LIPJ, CCKBR, IPCEF1, FAR2, ODAM, ADRA1D, IL33R, NGEF, CLEC2B, MAP7D2, GABRG2, OLFM3, CALB1, PARM1, MAEL, SMPX, CPNE4, GOT1, ROM1, ELMOD1, GRIA4, INHA, TNFRSF10B, ASB16, CASQ1, ENC1, TNFRSF10D, SLC4A11, NT5DC3, HDC, TESPA1, PDE10A, ANGPTL4, S100A10, C20orf141, CCDC102A, CCDC184, TNFSF14, PABPC1L2A, UNC13A, SPHKAP, KRTAP12-3, ZNF385B, RSPO2, SCIN, STMN2, EGR4, ERICH3, NRGN, TPBG, FMO1, CRYM, NPNT, FAT2, CHGB, RNASE13, KCNJ4, MUCL1, UBE2QL1, TAC3, FBXO16, CAP2, LPIN3, SLAMF8, ADAMTS3, CABP1, SCG5, GAP43, VSTM2A, C4A, PPEF1, OR52I2, GPR158, SLITRK4, KDM4D, PIP5K1B, KCNV1, P2RY2, ADAMTS1, BNIP5, C3orf80, EPHX4, MEF2C, CD163, CTAG1A, FBXO40, HLA-DRB4, GPR22, TMEM169, SULT4A1, CAPS, EPHB4, OXGR1, PNMA6A, GBP2, TMEM163, RFTN2, CITED1, GFAP, LRTM2, REP15, MAGEB6, ATOH7, STYK1, PTPN5, FLT3, VGF, BEX5, XK, CNR1, PRDM12, VSTM2L, EGFL6, PLD3, CISH, TRIM36, EPCIP, ABTB3, INSM2, FREM3, C2orf80, HSPB1, NKX2-3, SLC22A10, AEBP1, C1orf87, PAK3, BASP1, RET, EMP1, H2AC12, TGFBI, ALDH1A3, KCNJ6, PCDH8, INSL3, VPS18, RGL4, AMPH, SLCO4A1, MYL5, GPR132, NRSN1, EGR1, NECAB2, ENTPD3, HAPLN4, CCDC66, WDR86, FAM133A, ACKR5, NMU, TAC1, SERTM1, ZCCHC12, HTR5A, EVI2B, GAD2, DLX5, GLT1D1, DOP1B, TAGLN3, SERPINF1, SIDT1

Column: 41598_2024_70893_MOESM2_ESM.xlsx-Sheet_1-Supplementary_Table3_DEGs_with_consistent_expression_trends
Genes (43): C1QB, GEM, CHI3L1, MIA, PCK1, AEBP1, SLCO4A1, TNFRSF10D, C4B, TLR2, CLEC2B, S100A8, FCGBP, SRGN, SERPINA3, MS4A6A, EPCIP, S100A12, RGS1, GBP2, HSPA1A, CD163, ANGPT2, MS4A4A, ANGPTL4, CP, C4A, VSIG4, MAFF, AQP1, BAG3, CCL2, C1QC, S100A10, EMP1, S100A9, SCIN, DDIT4L, S100A4, TNFRSF10B, PLA1A, NUPR1, RNASE2

Column: 41598_2024_70893_MOESM2_ESM.xlsx-Sheet_1-Unnamed_20
Genes (90): RGS7, NAP1L5, NEFL, CBLN4, STYK1, TAC1, VSNL1, OLFM3, BEX1, KDM5D, DYNC1I1, CARTPT, BEX5, HPRT1, KCNIP4, FRMPD2, SLC32A1, GAD1, NELL2, CREG2, RBM3, PAK3, CAP2, GAP43, GNG2, SVOP, ENC1, SH3GL2, FREM3, GNG3, MAL2, EGR1, C1QL3, CDH8, SLC10A4, EGR2, PPEF1, GABRA1, CAMK4, MYT1L, SPON2, SCG2, MCHR2, STMN2, PCDH8, BDNF, RBP4, SERTM1, CA10, MLLT11, RTN1, FBXO16, NCALD, CRYM, GOT1, VGF, ARHGAP20, UCHL1, KCNV1, KCNC2, FGF12, NEUROD6, CHGB, C2orf80, NRSN1, PCP4L1, NMU, C11orf87, VIP, TAC3, B4GALT6, SCG5, CRH, C3orf80, GAD2, PRMT8, HSPB3, PVALB, SST, ADCYAP1, KHDRBS2, GPR158, STAT4, NRXN3, GABRG2, KRT5, CALB1, SLC4A10, CCKBR, ELMOD1
